Paper: PMC9246387 (part 2 of 2)
Gene lists read by software from the paper's tables and supplementary files (Rummagene). Names were converted to human gene symbols, whatever the organism studied; row order is not kept.

Column: jci-132-151666-s196.xlsx-Screen_Overlap_Hits-MCC_HLA_I_Screen
Caption: Supplemental table 2
Genes (94): ASXL1, ATP5F1A, ATP5MF, BAHD1, BCORL1, BRD8, CARS1, CCNE2, CDC73, CHAF1B, CKS1B, COMMD1, COPE, COPS5, CYP3A7, CYP3A7-CYP3A51P, DDX6, DMAP1, DOCK3, DTYMK, EDF1, FLCN, GIGYF2, H3C2, H6PD, HEXIM1, HMGB1, INTS1, IPO5, ISL1, KEAP1, KIF18A, LAMTOR1, LDB1, MCM7, MED12, MEPCE, MRFAP1, MSMO1, NEDD8, NEDD8-MDP1, NFS1, NPIPA7, NPIPA8, NPIPB2, NPIPB7, NTM, OR10J1, PAFAH1B1, PCGF1, PCID2, PHC1, POLD2, PPP1R7, PRMT1, PTEN, RACK1, RBM14-RBM4, RBM4, RBM8A, RD3, RPA2, RPL28, SAE1, SEC63, SEM1, SLC33A1, SS18L2, SUPT16H, SUPT20H, TADA1, TADA2B, TAF5L, THAP11, TIMM23, TMED2, TRIM55, UBC, UBE2I, USP17L10, USP17L13, USP17L15, USP17L22, USP17L24, USP17L25, USP17L26, USP17L27, USP17L28, USP17L29, USP17L30, USP17L5, USP7, YPEL5, ZBTB10

Column: jci-132-151666-s196.xlsx-Screen_Overlap_Hits-K562_HLA_I_Screen_Burr_et_al_2019
Caption: Supplemental table 2
Genes (92): ABCA6, ADD3, ADNP2, ADRB3, AGTR1, ANKDD1A, ANKRD11, ANXA6, ARSA, B4GALT3, C1orf141, CEBPG, CLTCL1, COG6, COX7C, DAO, EED, EPC1, EXOC3, F8, FAT4, FECH, FRMD3, GPBP1, GSDME, H3-3A, IRF2BPL, KCNIP3, KDM4A, KLHL10, KMT5A, LAMTOR5, LIN28B, LMO1, MBP, MEN1, METTL25, MKI67, MLEC, MRPS27, MTF2, MTMR14, MYO3B, NFS1, NOL9, NOTUM, NRDE2, OLAH, ONECUT3, OSBPL11, OSR2, PATL2, PCDHGA7, PCGF1, PCOLCE, PDK4, PIRT, PLXNA1, PPP1R12A, PRELID1, PRKCE, PSIP1, RAD9B, RPTN, RUMY1, SFTPD, SHROOM4, SLC38A5, SLC48A1, SLCO2B1, SLFN11, SMCHD1, STIMATE, STX3, SUGT1, SUZ12, SVOP, TANGO6, TAS2R14, TASOR2, TCEAL3, TFAP2B, TLR10, TMEM232, TTC12, VCX, WIPF1, XIRP2, XPO1, ZNF593, ZNF625, ZNF699

Column: jci-132-151666-s196.xlsx-Screen_Overlap_Hits-Unnamed_3
Caption: Supplemental table 2
Genes (91): ABCC4, ABL1, ADA2, ADAMTS19, ADH4, ADORA3, AGL, ANO4, ARHGAP17, ASAP2, ATG9A, BLTP2, BLVRB, CA9, CAD, CCDC82, CCDC97, CHKA, CNIH3, DDX6, DOT1L, ECD, EDEM2, EED, ELP6, EXOC8, FAM156A, FBXL16, FGD3, GPM6A, GRN, HIGD2A, HINT1, HLA-B, IFNGR1, IFT20, IKBKG, IL10RB, ILDR1, KCNQ5, KDM4A, KLHL11, KRTAP13-4, KRTAP5-9, LRRC14, LSMEM2, MAPK10, MEN1, MFF, MGAT4B, MSMP, MTMR7, MYO3A, N4BP3, NGB, NSMCE1, NUTM2E, OR52K1, OSR2, OVOL2, PARP1, PC, PCDHGA7, PCGF1, PCMTD1, PHACTR3, PIM1, PRELID1, PRRT2, PRSS35, PSIP1, RNASE3, RNF25, RPTN, SLC43A3, SLC4A9, SPATA22, STK11, SUZ12, SVOP, THEM5, TREML2, USP8, VCX, VIPR2, VXN, WDR82, ZC3H12A, ZNF276, ZNF699, ZNF721

Column: jci-132-151666-s196.xlsx-Screen_Overlap_Hits-SUDHL5_HLA_I_Screen_Dersh_et_al_2020
Caption: Supplemental table 2
Genes (99): AAGAB, ACTC1, ACTR3, ADAM10, ADIPOR2, ARPC2, ARSB, ASXL1, ATXN7L2, B4GALNT4, BCL3, BCOR, BORCS8-MEF2B, CARM1, CD70, CDK13, CHMP5, CNOT2, CNOT8, CNOT9, CTBP1, CUL3, CYRIB, DDX6, DNAJC14, DOLPP1, DOT1L, DUS4L, DYNLL1, DYNLT4, E2F2, EDC4, EED, EIF4E2, EIF4ENIF1, EIPR1, EPC2, EZH2, F8A1, FANCA, FANCB, FANCD2, FANCF, HGS, HIPK1, HK2, HNRNPA1, HTT, INTS12, KEAP1, LRP10, MAP7D1, MEF2B, MEN1, MORF4L1, MRGBP, MXRA8, MYLK, OR5H14, OTUB1, PCGF1, POU2F2, PTEN, RBM10, RBM33, RCC2, SBNO2, SEC63, SLC2A1, SUSD6, SUZ12, TASOR2, TBC1D7, TFDP1, TMEM127, TMEM131L, TOMM40L, TRAF2, TRAF3, TRPM3, TSC1, TSC2, TYMS, UBA5, UBE2E1, UBE2H, UBE2T, UFL1, USP22, UVSSA, VPS33A, VPS50, WDR1, YPEL5, YTHDF2, ZBTB2, ZNF248, ZNF296, ZNF595

Column: jci-132-151666-s195.xlsx-HLA_I_and_IFN_Mutations-SYMBOL; jci-132-151666-s195.xlsx-HLA_I_and_IFN_Mutations-Hugo_Symbol
Caption: Supplemental table 1
Genes (26): ADAR, CALR3, CAMK2G, EIF4A1, EIF4E, EIF4G3, GBP6, HFE, HLA-DQA1, HLA-F, IFNA16, KPNA1, NCAM1, NUP155, NUP210, NUP214, PDE12, PIAS1, RIGI, SEC13, TRIM29, TRIM3, TRIM33, TRIM6, TRIM66, TRIM8

Column: jci-132-151666-s195.xlsx-List_of_HLA_IFN_Genes_Queried-HLA_class_I_genes
Caption: Supplemental table 1
Genes (27): B2M, CALR, CANX, CIITA, CREB1, ERAP1, ERAP2, HLA-A, HLA-B, HLA-C, HLA-E, HLA-F, HLA-G, NFYA, NFYB, NFYC, NLRC5, PDIA3, PSMB8, PSMB9, RFX5, RFXANK, RFXAP, TAP1, TAP2, TAPBP, TAPBPL

Column: jci-132-151666-s195.xlsx-List_of_HLA_IFN_Genes_Queried-Interferon_Pathway_Reactome
Caption: Supplemental table 1
Genes (200): AAAS, ABCE1, ADAR, ARIH1, B2M, BST2, CAMK2A, CAMK2B, CAMK2D, CAMK2G, CD44, CIITA, EGR1, EIF2AK2, EIF4A1, EIF4A2, EIF4A3, EIF4E, EIF4E2, EIF4E3, EIF4G1, EIF4G2, EIF4G3, FCGR1A, FLNA, FLNB, GBP1, GBP2, GBP3, GBP4, GBP5, GBP6, GBP7, HERC5, HFE, HLA-A, HLA-B, HLA-C, HLA-DPA1, HLA-DPB1, HLA-DQA1, HLA-DQA2, HLA-DQB1, HLA-DQB2, HLA-DRA, HLA-DRB1, HLA-DRB3, HLA-DRB4, HLA-DRB5, HLA-E, HLA-F, HLA-G, ICAM1, IFI27, IFI30, IFI35, IFI6, IFIT1, IFIT2, IFIT3, IFITM1, IFITM2, IFITM3, IFNA1, IFNA10, IFNA13, IFNA14, IFNA16, IFNA17, IFNA2, IFNA21, IFNA4, IFNA5, IFNA6, IFNA7, IFNA8, IFNAR1, IFNAR2, IFNB1, IFNG, IFNGR1, IFNGR2, IP6K2, IRF1, IRF2, IRF3, IRF4, IRF5, IRF6, IRF7, IRF8, IRF9, ISG15, ISG20, JAK1, JAK2, KPNA1, KPNA2, KPNA3, KPNA4, KPNA5, KPNA7, KPNB1, MAPK3, MID1, MT2A, MX1, MX2, NCAM1, NDC1, NEDD4, NUP107, NUP133, NUP153, NUP155, NUP160, NUP188, NUP205, NUP210, NUP214, NUP35, NUP37, NUP42, NUP43, NUP50, NUP54, NUP58, NUP62, NUP85, NUP88, NUP93, NUP98, OAS1, OAS2, OAS3, OASL, PDE12, PIAS1, PIN1, PLCG1, PML, POM121, POM121C, PPM1B, PRKCD, PSMB8, PTAFR, PTPN1, PTPN11, PTPN2, PTPN6, RAE1, RANBP2, RIGI, RNASEL, RPS27A, RSAD2, SAMHD1, SEC13, SEH1L, SOCS1, SOCS3, SP100, STAT1, STAT2, SUMO1, TPR, TRIM10, TRIM14, TRIM17, TRIM2, TRIM21, TRIM22, TRIM25, TRIM26, TRIM29, TRIM3, TRIM31, TRIM34, TRIM35, TRIM38, TRIM45, TRIM46, TRIM48, TRIM5, TRIM6, TRIM62, TRIM68, TRIM8, TYK2, UBA52, UBA7, UBB, UBC, UBE2E1, UBE2L6, UBE2N, USP18, VCAM1, XAF1

Column: jci-132-151666-s195.xlsx-RNA-seq_DeSeq_CL_-_IFN_FDR_0_01-Negative_LFC_enriched_in_IFN
Caption: Supplemental table 1
Genes (260): ACP5, ACSL5, ADAR, ADGRF3, APOBEC3B, APOBEC3D, APOBEC3F, APOBEC3G, APOL1, APOL2, APOL3, APOL4, APOL6, ATP10D, ATP2C1, AZIN2, B2M, BATF2, BCL2L14, BCL6, BCO1, BST2, BTN2A1, BTN3A1, BTN3A2, BTN3A3, C19orf38, C1QB, C2, C4A, C4B, CAPN3, CARD16, CASP1, CASP4, CASP7, CCDC194, CCDC73, CCL25, CCL8, CCND1, CD274, CD74, CDC20, CEACAM1, CFB, CIITA, CIRSR, CLIC2, CLVS1, CMPK2, CSF1, CTSO, CX3CL1, CXCL10, CXCL11, CXCL9, CXorf38, DDO, DDX60, DDX60L, DGLUCY, DHX58, DNPEP, DOCK9, DRAM1, DTX3L, EIF2AK2, EPSTI1, ERAP1, ERAP2, ETV7, FAM110C, FAM111A, FAM186B, FAS, FBXO39, FBXO47, FBXO6, FBXO7, FLT3LG, FREM3, FZD5, GBP1, GBP2, GBP3, GBP4, GBP5, HELB, HELZ2, HERC5, HERC6, HFE, HLA-A, HLA-B, HLA-C, HLA-DMA, HLA-DMB, HLA-DOA, HLA-DOB, HLA-DPA1, HLA-DPB1, HLA-DQB1, HLA-DRA, HLA-DRB1, HLA-DRB5, HLA-E, HLA-F, HLA-G, ICAM1, IDO1, IFI16, IFI27, IFI35, IFI44, IFI44L, IFI6, IFIH1, IFIT1, IFIT2, IFIT3, IFITM1, IFITM3, IFNB1, IL12RB1, IL15, IL15RA, IL17RC, IL18BP, IL7, INPP1, IRF1, IRF2, IRF8, IRF9, ISG15, ISG20, ITK, KCNIP4, KDR, KIAA0040, KRT39, LAP3, LGALS12, LGALS3BP, LGALS9, LIPT1, LY75, MAJIN, MLKL, MOB3C, MOV10, MT2A, MVP, MX1, MX2, NLRC5, NOD1, NUB1, NUCB1, NUGGC, OAS1, OAS2, OAS3, OASL, OGFR, OPTN, PABIR3, PARP10, PARP12, PARP14, PARP15, PARP3, PARP4, PARP9, PATL2, PLAAT3, PLAAT4, PLCH1, PLK1, PLSCR1, PMAIP1, PML, PSMA1, PSMA3, PSMA5, PSMB10, PSMB8, PSMB9, PSME1, PSME2, RAB19, RAB2B, RALB, RASGRP3, RCN1, RIGI, RIN3, RNASET2, RNF19B, RNF213, RNF31, RSAD2, RTP4, RUFY4, SAMD9L, SAMHD1, SCYL3, SERHL2, SERPING1, SERPINI2, SERTM2, SHFL, SLC15A3, SMCO3, SOCS1, SOCS3, SP100, SP110, SP140, SP140L, SPATA1, SPTLC3, STAT1, STAT2, STAT3, SYNJ2, TAP1, TAP2, TAPBP, TAPBPL, TCAF2, TDRD7, TEKT5, TLR3, TMEM140, TNFRSF14, TNFSF10, TRAFD1, TRIM21, TRIM22, TRIM25, TRIM26, TRIM5, TRIM56, TRIM69, UBA7, UBE2L6, UBR2, USP18, USP33, USP42, VPS13C, WARS1, WDR49, WIPI1, XAF1, ZBP1, ZC3HAV1, ZNFX1

Column: jci-132-151666-s199.xlsx-Sheet1-Gene_Name
Caption: Supplemental table 5
Genes (820): AAAS, ABCA1, ABCA3, ABCC5, ABCF3, ABHD3, ABI2, ACACA, ACE, ACLY, ACTR10, ADAM15, ADGRV1, ADSS2, AFF4, AGL, AGO4, AHCTF1, AHDC1, AHSA1, AKAP1, AKTIP, ALB, ALDH3A1, ALG11, ALG9, AMD1, AMOTL1, ANAPC1, ANK2, ANKHD1-EIF4EBP3, ANKRD52, ANO5, ANP32B, AP2S1, AP5B1, APBA1, APOL2, APP, AQP3, AQR, ARFGAP3, ARHGAP12, ARHGAP18, ARHGAP24, ARHGAP35, ARHGAP5, ARHGEF5, ARPC1B, ARRDC1, ASB1, ASCC1, ASCC3, ASH1L, ASPM, ASTN2, ATAD5, ATAT1, ATF6B, ATG5, ATOH1, ATP1A1, ATP2B4, ATP5MK, ATP6AP2, ATP6V0D1, ATP6V1A, ATP8B2, ATPAF1, ATR, ATRN, AUP1, AZIN1, BAG5, BAIAP2, BAP1, BAZ1B, BCAP31, BCKDHA, BEST3, BIRC6, BIVM-ERCC5, BLMH, BMS1, BNIP3, BRAT1, BRCC3, BRF1, BRPF3, BSG, BTAF1, BTBD2, BTBD3, BTF3, BTG1, BTG2, BTG3, BUB1, BUB3, BZW1, C6orf132, CAAP1, CAMTA1, CAPRIN1, CARS1, CASP8AP2, CASQ2, CASZ1, CCAR1, CCDC3, CCDC88C, CCDC93, CCER2, CCNA2, CCNE2, CCNF, CCNI, CCNT2, CCT3, CCT5, CCZ1, CD24, CD59, CDC40, CDC50A, CDH2, CDKN1C, CDSN, CEBPG, CELF2, CELF4, CELSR3, CENPF, CEP135, CEP15, CEP170B, CEP250, CEP63, CFL1, CHCHD2, CHGA, CHGB, CHMP4C, CIRBP, CIZ1, CLASP1, CLEC16A, CLIC1, CLIC4, CLK3, CLPTM1, CNOT1, CNOT2, CNOT8, COA3, COG2, COG5, COL22A1, COL4A5, COMMD8, COPA, COPB2, COPG1, COPS7A, COX4I1, CPLANE1, CPSF2, CPZ, CRAMP1, CREBBP, CRMP1, CRNKL1, CRYBG3, CSDE1, CSRP1, CST6, CSTF3, CTDSP2, CTDSPL, CTDSPL2, CTNNA1, CTNNAL1, CTNNB1, CTSF, CUEDC2, CUTA, CYBA, CYP51A1, DCAF1, DCD, DCLK2, DCTN3, DDB1, DDR1, DDX11, DDX24, DDX49, DEGS1, DENND1B, DENND2D, DENND4A, DENND6A, DGKG, DHCR7, DHPS, DHX29, DIDO1, DIS3, DKC1, DLG3, DLG5, DNAJC10, DNAJC7, DNMT1, DOCK7, DPP7, DPY19L4, DRG1, DROSHA, DSC1, DSG1, DSP, DSTN, DUSP14, DUSP2, DYNC1H1, ECI2, EDC4, EEF1E1, EEF2, EFR3B, EIF2AK2, EIF3CL, EIF3D, EIF3F, EIF3H, EIF3I, EIF3L, EIF4G1, EIF4G2, ELAVL1, ELAVL4, ELP1, ELP4, EP300, EPC1, EPHX1, EPPK1, ERGIC1, ESRP1, ETNK1, EXOC1, EXOC2, EXOSC2, EXOSC6, EXT2, FADS1, FAM171B, FAM3C, FANCI, FANCL, FASN, FBXO21, FBXO3, FCSK, FDPS, FKBP4, FLG, FLG2, FLNA, FN3K, FNDC3A, FOCAD, FOXJ1, FOXP1, FRG1, FRYL, FSCN1, FSD1, FTSJ1, FUCA2, FUZ, G3BP2, GABARAPL1, GABRB3, GABRQ, GAK, GAL3ST1, GALK1, GANAB, GCN1, GGNBP2, GM2A, GMDS, GMPR2, GNA11, GNAI3, GNAS, GNB1, GNB5, GNL1, GNL3L, GON4L, GPN1, GPN2, GPX1, GTF2I, GTPBP1, GUCY1A1, GUCY1A2, GUK1, H2AX, H3C13, HACD1, HAT1, HAUS1, HAUS8, HCFC1R1, HDAC2, HDLBP, HECTD4, HEPACAM2, HERC2, HEXB, HLA-A, HLA-E, HMGCS1, HNRNPA0, HNRNPA3, HNRNPH1, HNRNPK, HNRNPL, HNRNPUL2, HOXD11, HPF1, HPS3, HSPA1L, HYCC1, ICE2, IER5, IFI30, IFT140, IL17RB, ILF2, INA, INF2, INTS13, IPMK, IREB2, ISL1, IST1, ITFG1, ITGAV, ITPR3, IVNS1ABP, IWS1, JUN, JUP, KANK2, KBTBD7, KCNAB1, KCNAB2, KCNJ5, KDM5B, KDM5D, KEAP1, KHDC4, KIF1A, KIF1B, KIF3A, KIFAP3, KIFC1, KIRREL2, KISS1R, KLC1, KLHL11, KLHL2, KLHL22, KLHL27, KLHL42, KLHL8, KNL1, KNTC1, KPNA6, KTN1, KYAT3, LATS1, LBR, LCMT2, LIG3, LIG4, LLGL2, LMF2, LMLN, LMOD2, LONP2, LONRF2, LRPAP1, LRRC20, LRRN1, LSM2, MACROH2A1, MAD2L2, MADD, MAML1, MAN2B2, MAP1B, MAP3K14, MAP3K6, MAPK6, MAPKAPK5, MAPRE2, MATCAP1, MAU2, MBLAC2, MBOAT7, MBTPS2, MCM4, MEGF6, MESD, METAP2, METTL14, METTL26, MGA, MGMT, MIER1, MIF, MINK1, MMP11, MRFAP1, MRPL15, MRPS27, MRTFB, MSH2, MSH6, MSMO1, MTCH1, MTCH2, MTCL2, MTMR6, MTOR, MYL6, MYO1C, MYO1G, N4BP2, NAPA, NASP, NBAS, NCAPD2, NCAPG, NCOA7, NDC80, NDUFS5, NECAP1, NEFH, NEFL, NEFM, NELFCD, NENF, NF1, NFATC1, NFE2L1, NFYC, NISCH, NKIRAS1, NOL11, NOL9, NONO, NPAT, NPL, NPPC, NRBP1, NRDC, NRF1, NSD2, NTPCR, NUP107, NUP160, NUP205, NUP210, NUP214, NUP42, NUP50, NYNRIN, OAS3, ODC1, OGA, OLFM1, OR13D1, ORMDL3, OSBPL2, OSBPL8, OSGIN2, PAICS, PAK6, PANK1, PANK2, PAQR4, PBK, PBRM1, PCBD1, PCBP1, PCBP2, PCBP3, PCCB, PCLO, PCNA, PCSK1N, PDCD4, PDCD6IP, PDS5A, PDS5B, PEG10, PET100, PFDN1, PHB1, PHF20L1, PHF21B, PHF3, PHIP, PI4KA, PIAS3, PIK3R4, PKN1, PKN2, PLXNB2, PMF1-BGLAP, PNMA8A, POGZ, POLA1, POLE, POLR2A, POLR2C, POLR3C, PPARD, PPIB, PPP1CA, PPP2R1B, PPP2R5D, PPP5C, PPP6C, PPP6R3, PRKDC, PRMT1, PRMT2IP, PRPF8, PRPH, PRPS2, PRRC2C, PRUNE2, PSMA4, PSMB3, PSMB7, PSMD14, PSMD5, PSMD8, PTBP1, PTBP3, PTK7, PTPN23, PTPRG, PTPRK, PUS7L, PYGL, QRICH1, QSER1, RAB11A, RAB25, RAD21, RAD50, RALGAPB, RAMP2, RANBP6, RASGEF1B, RASL11A, RASL11B, RBBP7, RBM23, RBM4, RBM42, RCC1L, RCOR2, RERE, RFC5, RIC8A, RIF1, RNF103, RNF114, RNF20, ROCK2, RPGRIP1L, RPL10A, RPL28, RPL35, RPL5, RPL7A, RPLP2, RPS10-NUDT3, RPS11, RPS15A, RPS19, RPS3A, RPS5, RPTOR, RRM1, RRN3, RTL5, RTL8B, RTN3, RWDD1, S100A8, S100A9, SAV1, SBF1, SC5D, SCAF8, SCAP, SCNN1A, SCYL2, SDS, SEC61A1, SEC61A2, SEC61B, SECISBP2L, SEL1L, SELENOK, SELENON, SEMA4B, SEMA4C, SENP7, SESN1, SETX, SEZ6L, SEZ6L2, SF3B1, SF3B3, SF3B5, SF3B6, SHANK3, SHPRH, SIK2, SKIC3, SLC18A3, SLC25A32, SLC25A33, SLC35A1, SLC6A6, SLC71A1, SLC9A1, SMAD1, SMARCA4, SMC4, SNRNP200, SNRPA, SNRPG, SNX18, SNX30, SNX4, SOCS6, SP9, SPAG16, SPATC1L, SPC25, SPCS1, SPCS2, SPECC1L, SPG11, SPRTN, SPTBN2, SPTLC2, SPTY2D1, SREBF2, SRP14, SRP54, SRP72, SRPK2, SRPRB, SSR1, SSR4, SSRP1, SSX2IP, STARD7, STAT3, STK17B, STMN2, STT3A, STXBP3, SUCO, SUMO3, SUN2, SUPT16H, SYMPK, SYN1, SYN2, SYNE2, SYT13, TAB1, TAF1B, TAF8, TANC1, TBC1D20, TBC1D7, TCAF1, TCF25, TCF3, TDRD12, TELO2, TENM4, TENT4B, TFAP2B, TFDP2, TFEB, TGFBRAP1, THAP2, TIA1, TIAL1, TM7SF3, TMBIM6, TMED10, TMEM161A, TMEM181, TMEM59, TMEM69, TMEM9B, TMX3, TNIK, TNKS, TOM1L2, TOMM22, TOP1, TOP2B, TP53, TRABD, TRAM1, TRAPPC10, TRAPPC9, TRIM24, TRIM27, TRIM33, TRIM43B, TRIM49B, TRIP11, TRPC4AP, TRPC6, TRPM8, TRRAP, TSC2, TSC22D3, TSEN34, TTI1, TTI2, TTLL3, TUBA1C, TUBB3, TUBG1, TULP4, TUT4, TXLNA, TXNDC16, TYK2, TYMS, TYW1, UBA1, UBA2, UBE2NL, UBR5, UBR7, UCHL1, ULK1, UNC13A, URB2, URGCP, USP11, USP7, VCPIP1, VPS13C, VPS26A, VPS26B, VPS29, VPS39, VPS45, VPS53, WASF3, WASHC5, WDFY1, WDR18, WDR36, WDR6, WRNIP1, XPO1, XPOT, XRCC5, XRN1, YARS1, ZBTB6, ZCCHC3, ZER1, ZFTRAF1, ZHX3, ZKSCAN2, ZMAT1, ZMIZ2, ZMYM2, ZMYM4, ZNF121, ZNF24, ZNF254, ZNF292, ZNF318, ZNF385A, ZNF486, ZNF506, ZNF532, ZNF573, ZNF574, ZNF583, ZNF598, ZNF71, ZSWIM5, ZYG11B
